Paper: PMC3023757
Gene lists read by software from the paper's tables and supplementary files (Rummagene). Names were converted to human gene symbols, whatever the organism studied; row order is not kept.

Column: 1750-9378-5-27.nxml--Gene_Symbol
Caption: SYBR Green rtPCR was used to check the microarray findings for **2**  Genes Dysregulated in EBV-positive AGS CellsBATFCOX2BMP4ICAM1TFF1ID2HSP70CDK2CCND1HIF1ABRCA1NUCDKN2A/p16ID4EN1ABCB1MDM2IGFBP3TRAF1TMEPAITNFSF10BCL2L1BIRC3HK1FOSL1
Genes (24): HK1 ICAM1 FOSL1 HSPA1A PSMA1 HIF1A CDK2 BIRC3 BATF ABCB1 CCND1 ID4 IGFBP3 TFF1 MT-CO2 TRAF1 BCL2L1 TNFSF10 PMEPA1 BRCA1 MDM2 EN1 BMP4 ID2
